Paper: PMC6148781
Source: Rummagene, which extracts columns of genes from supplementary tables. Genes are given as human symbols even where the study used another organism, and not in the table's order.

Column: 13023_2018_907_MOESM3_ESM.docx-0-Primers
Caption: Bio-Rad Opticon thermocycler (Bio-Rad, Marne La Coquette, France). PCR conditions were: 98 °C for **3**  List of the primers used for qPCR analysis. GAPDH (Glyceraldehyde 3-phosphate dehydrogenase), HPRT (hypoxanthine-guanine phosphoribosyltransferase), SDHA (succinate dehydrogenase complex subunit A), TBP (TATA-binding protein), RANK-L (receptor of activated nuclear factor kappa B ligand), OPG (osteoprotegerin), M-CSF (macrophage colony stimulating factor), NFATc1 (nuclear factor of activated T cells 1), RANK (receptor of activated nuclear factor kappa B), IL6-R (interleukin 6 receptor), IL6 (interleukin 6), TNF-R (tumor necrosis factor receptor), TNF-α (tumor necrosis factor α), ALP (alkaline phosphatase) (DOCX 16 kb)
Genes (10): GAPDH, HPRT1, IL6, SDHA, TBP, TNFRSF11A, TNFRSF11B, TNFRSF1A, TNFRSF1B, TNFSF11
